Paper: PMC10748720
Source: Rummagene, which extracts columns of genes from supplementary tables. Genes are given as human symbols even where the study used another organism, and not in the table's order.

Column: 1738750.f1.docx-0-id
Caption: Table 1: multivariate COX analysis to obtain prognostic model proteins  Click here for additional data file
Genes (5): L1CAM, CIITA, IDO1, PEA15, DVL3
